Paper: PMC9898571
Source: Rummagene, which extracts columns of genes from supplementary tables. Genes are given as human symbols even where the study used another organism, and not in the table's order.

Column: 41392_2023_Article_1330.nxml--Key_protein
Caption: Previous studies have shown that FGFs 1, **2**  The expression changes of key proteins of each signaling pathway in the synovial jointFGF1FGF2FGF7FGF8FGF9FGF18FGF23FGFR1FGFR2FGFR3
Genes (10): FGF18, FGF1, FGFR2, FGF23, FGF2, FGFR3, FGFR1, FGF8, FGF9, FGF7
